Paper: PMC10665489
Source: Rummagene, which extracts columns of genes from supplementary tables. Genes are given as human symbols even where the study used another organism, and not in the table's order.

Column: Table3.CSV--Gene_name
Caption: Click here for additional data file
Genes (50): ACE ACLY AKAP3 ATRN AZGP1 CALM3 CAMP CAP1 CD81 CIP2A COL4A5 CUTA DAG1 DCXR EEF1A1 EEF2 EFNA1 FAM3B GANAB GDF15 GOLM1 GREM1 GRN HINT1 LAMA5 LAMC1 LAMP2 LDHC MATN2 MGA NUCB1 PATE1 PDE5A PHGDH PPIA PRDX1 PRSS8 RAB1B RAB6B RAP1B RHOA SEMG1 SIAE SIL1 SLPI SMPDL3A SPON2 TFF3 VPS50 WFDC2

Column: Table2.XLSX-anova_posthoc-Gene_name
Caption: Click here for additional data file
Genes (45): ACE ACTN4 AGRN AKAP3 ARF3 AZGP1 CALM3 CAMP CAP1 CD59 CD81 CIP2A CUTA DAG1 DPCD DPP4 EEF1A1 EFNA1 GANAB GDF15 GRN HINT1 LAMA5 LAMC1 MATN2 MYL6 NME2 NPC2 PATE1 PDE5A PEPC PGK1 PPIA PRDX1 RAB6B RAP1B SEMG1 SEMG2 SIAE SIL1 SLPI SMPDL3A VPS50 WFDC2 XPNPEP1

Column: Table4.CSV--Gene_Name
Caption: Click here for additional data file
Genes (46): ACTB AGRN AKAP3 APLP2 AZGP1 CALM3 CAMP CANT1 CAP1 CCN3 CD59 CIP2A CNDP2 CUTA DCXR DPP4 EDDM3A EDDM3B EEF1A1 EFNA1 FAM3B FOLH1 GDF15 GOLM1 GRN HINT1 KLK3 LAMA5 LAMC1 MYL6 NME2 NPC2 NUCB2 PATE1 PDE5A PEPC PGK1 PIP PTPRS RAP1B SEMG1 SEMG2 SIAE SLPI VPS50 WFDC2
